Paper: PMC11424450
Gene lists read by software from the paper's tables and supplementary files (Rummagene). Names were converted to human gene symbols, whatever the organism studied; row order is not kept.

Column: Table1.xlsx-Sheet1-Supplemental_Table_1_The_list_of_all_NRGs
Genes (66): IL6, CXCR1, CD93, TNFRSF10C, CRISPLD2, PTAFR, CSF3, ITGB2, IRAK4, FCGR3B, SLC22A4, CLEC6A, DYSF, SELPLG, TNF, TLR4, PDE4B, ELANE, ITGAM, CEACAM3, CXCR2, SELP, CTSG, S100A12, MME, CYP4F3, PADI4, F3, SIGLEC14, TECPR2, IL1B, MAPK1, HPSE, AKT2, KCNN3, MAPK3, MMP9, CSF3R, RIPK3, BST1, CREB5, ATG7, FCAR, ENTPD4, CYBB, RIPK1, IL17A, LILRB2, FPR2, HMGB1, H2BC4, CPPED1, MTOR, PIK3CA, MPO, MGAM, TLR2, AKT1, ALPL, G0S2, TLR7, SLC25A37, CXCL8, FPR1, TLR8, KCNJ15

Column: Table1.xlsx-Sheet1-Unnamed_1
Genes (67): CXCR1, MAPK1, TNFRSF10C, HPSE, MGAM, SIGLEC14, MME, CYP4F3, PDE4B, CTSG, S100A12, TECPR2, DNASE1, G0S2, CPPED1, CXCR2, LILRB2, KCNJ15, SELPLG, ALPL, PADI4, TLR2, ATG7, FPR2, IL17A, ITGAM, TLR8, CSF3R, SLC22A4, RIPK1, RIPK3, TLR7, MMP9, SELP, CRISPLD2, CLEC6A, TNF, FPR1, CYBB, BST1, FCGR3B, FCAR, SIGLEC5, PTAFR, DYSF, CREB5, F3, ENTPD4, MAPK3, HMGB1, CEACAM3, CXCL8, MPO, CSF3, PIK3CA, ELANE, IL6, IRAK4, IL1B, SLC25A37, TLR4, MTOR, CD93, ITGB2, AKT2, KCNN3, AKT1

Column: Table2.xlsx-Sheet_1-Unnamed_10; Table3.xlsx-gene_results1-Supplemental_Table_2_MR_results_of_all_NRGs_in_exploration_stage
Genes (61): S100A12, KCNN3, CSF3R, RIPK1, MAPK1, CXCL8, DNASE1, SIGLEC14, TLR4, HPSE, MAPK3, RIPK3, ELANE, CEACAM3, MMP9, ITGAM, PDE4B, MPO, G0S2, KCNJ15, MGAM, PTAFR, ALPL, AKT2, ITGB2, MTOR, FCAR, FCGR3B, CPPED1, SELPLG, CLEC6A, CXCR2, LILRB2, SELP, PIK3CA, SIGLEC5, TNF, SLC25A37, ATG7, IRAK4, TECPR2, CRISPLD2, PADI4, CTSG, TLR2, FPR2, CXCR1, SLC22A4, BST1, ENTPD4, HMGB1, DYSF, FPR1, AKT1, MME, CYP4F3, CREB5, IL1B, CD93, TNFRSF10C, IL6

Column: Table4.xlsx-Sheet_1-Supplemental_Table_3_Results_of_sensitivity_analyses_in_exploration_stage; Table5.xlsx-Sheet1-Supplemental_Table_4_Results_of_sensitivity_analyses_in_validation_stage
Genes (13): CXCR2, MAPK3, FPR2, IRAK4, IL6, CXCR1, DNASE1, HPSE, SLC22A4, SIGLEC14, CRISPLD2, ITGB2, SELP
